Source: Rummagene, which extracts columns of genes from supplementary tables. Genes are given as human symbols even where the study used another organism, and not in the table's order.

Genes (9): SSX5, TEX15, ROPN1, ARMC3, SSX1, TFDP3, SPA17, CEP290, TSSK6
Column: 12885_2016_Article_2185.nxml--Gene_symbol
Caption: of TKTL1 occurs simultaneously with DNA hypomethylation of CTAgs in head and neck cancer [**3**]  Gene expression correlation p value for the co-occurrence of each gene pair across 261 melanoma patient tumorsROPN1TSSK6TFDP3SPA17ARMC3TEX15SSX1CEP290SSX5

Paper: PMC4763451
